Paper: PMC2731828
Gene lists read by software from the paper's tables and supplementary files (Rummagene). Names were converted to human gene symbols, whatever the organism studied; row order is not kept.

Column: v1.xml-Table_1-Marker
Genes (5): PTPRC, MMP2, CCR1, MMP9, CD34
